Paper: PMC5231268
Gene lists read by software from the paper's tables and supplementary files (Rummagene). Names were converted to human gene symbols, whatever the organism studied; row order is not kept.

Column: pone.0169835.s002.docx-0-Gene
Caption: genotype of 62 SNVs and results of their multiple linear regression are summarised in **S1 Table**  The tabulation of MRI features according to genotype of 62 SNVs and results of their multiple linear regression.(DOCX)  Click here for additional data file
Genes (10): TIMP1, TIMP3, ACAN, ADAMTS4, ADAMTS5, TIMP2, MMP3, IL6, IL1A, IL1B
